Paper: PMC8020982 (part 5 of 7)
Gene lists read by software from the paper's tables and supplementary files (Rummagene). Names were converted to human gene symbols, whatever the organism studied; row order is not kept.

Column: media-5.xlsx-bal_Plasmacytoid_Dendritic-Unnamed_0
Genes (1391): A1BG, AAMP, ABT1, ACAA1, ACAP1, ACP5, ACSBG1, ACSL3, ACTB, ACTG1, ACTN4, ACYP2, ADA, ADAM19, ADAR, ADGRE5, AEBP1, AFF1, AFF3, AFF4, AGPAT5, AHCY, AHI1, AIDA, AIF1, AK2, AKAP9, AKIRIN1, AKIRIN2, AKNA, AKT2, ALDH2, ALDOA, ALG2, ALOX5, ALOX5AP, ANAPC16, ANAPC5, ANKIB1, ANKRD10, ANKRD11, ANKRD12, ANTXR2, ANXA1, ANXA2, ANXA5, AP1M1, AP2S1, AP3B1, AP3M1, APBB1IP, APEX1, APH1A, APLP2, APOBEC3A, APOC1, APOC2, APOE, APP, APPL1, AREG, ARF1, ARF6, ARHGAP15, ARHGAP17, ARHGAP31, ARHGAP45, ARHGDIB, ARHGEF3, ARID2, ARID5A, ARL4C, ARL5A, ARMC10, ARMH1, ARPC1B, ASAH1, ATAD2B, ATF3, ATF5, ATF7IP, ATOSA, ATP13A1, ATP1B1, ATP2A3, ATP5F1B, ATP5F1E, ATP5ME, ATP5MF, ATP5MJ, ATP5MK, ATP5PO, ATP6AP2, ATP6V0B, ATP6V0C, ATP6V1B2, ATP6V1F, ATP6V1G1, ATP8A1, ATRX, AUP1, AXL, B2M, B3GNT2, B4GALT5, BACC1, BAG1, BANP, BAZ1A, BBX, BCCIP, BCL11A, BCL2A1, BCL2L13, BET1, BHLHE40, BHLHE41, BICD2, BLNK, BLOC1S1, BLTP2, BRCA2, BRD2, BRI3, BST2, BTAF1, BTF3L4, BTG1, BTG2, BUD23, C11orf58, C12orf57, C12orf75, C15orf61, C1QA, C1QB, C1QC, C1orf162, C22orf39, CALCRL, CALM1, CALM2, CALR, CAMTA1, CANX, CAPG, CAPRIN1, CARD11, CARD16, CASP3, CCDC112, CCDC183, CCDC186, CCDC32, CCDC50, CCDC57, CCDC88A, CCL18, CCL2, CCL3, CCL3L1, CCL4, CCL4L2, CCL7, CCL8, CCNI, CCR1, CCR7, CCS, CD163, CD164, CD2AP, CD302, CD320, CD36, CD37, CD38, CD4, CD44, CD48, CD52, CD55, CD63, CD69, CD74, CD81, CD83, CD9, CD99, CDC37, CDC40, CDC42, CDC73, CDK17, CDK2AP2, CDK9, CDKN1A, CDKN2D, CEBPB, CENPC, CEP350, CEP57, CES1, CFAP119, CFD, CFLAR, CGAS, CHAF1A, CHD2, CHD9, CHMP3, CHMP4B, CHST12, CIAO2A, CIITA, CILK1, CIMAP1B, CIRBP, CKLF, CKS2, CLASRP, CLCN5, CLEC12A, CLEC2D, CLEC4A, CLEC4C, CLEC7A, CLIC1, CLIC3, CLN8, CLPTM1, CMPK2, CMTM7, CNP, CNPY3, COBLL1, CORO1A, COTL1, COX5A, COX5B, COX6C, COX7A2, COX7A2L, COX7C, COXFA4, COXFA4L3, CPLX1, CPNE3, CPVL, CREG1, CREM, CRIP1, CRYBG3, CSF2RB, CSNK2B, CST3, CSTA, CSTB, CTNS, CTSB, CTSC, CTSD, CTSH, CTSL, CTSS, CUL4B, CUX1, CWC25, CXCL10, CXCL16, CXCL8, CXCR3, CXCR4, CYB561A3, CYB5A, CYB5R3, CYBA, CYFIP2, CYP27A1, CYP51A1, CYSLTR1, CYTIP, DAD1, DBI, DBNL, DCK, DCPS, DDA1, DDIT4, DDOST, DDX17, DDX18, DDX21, DDX5, DDX60, DDX60L, DEFB1, DEK, DERL3, DHPS, DHRS7, DHTKD1, DHX36, DHX58, DMXL1, DNAJA1, DNAJC1, DNAJC15, DNAJC4, DNASE1L3, DNMT1, DRAP1, DRD4, DSN1, DTX2, DTX3L, DUSP1, DUSP22, DUSP5, DUSP6, DYNC1I2, DYNLL1, DYNLT1, EAF2, ECI2, EDEM1, EEF1A1, EEF1B2, EEF1D, EEF1G, EEF2, EFHC1, EHD4, EIF1, EIF1AY, EIF2AK2, EIF2AK4, EIF2S2, EIF3A, EIF3D, EIF3E, EIF3F, EIF3L, EIF3M, EIF4B, EIF4EBP3, EIF4G2, EIF4H, EIF5, EIF5A, ELF1, ELOB, EMC6, EMD, EMP1, EMP3, ENO1, ENPP2, ENSA, EPC1, EPSTI1, ERGIC2, ERGIC3, ERH, ERN1, ERP29, ESRRA, ETFRF1, ETV6, EVI2B, EVL, EXOC4, EZR, FAABTP, FABP4, FABP5, FASTK, FBP1, FBXO6, FCER1G, FCGR1A, FCGR2A, FCGR3A, FCGRT, FCHSD2, FDFT1, FDPS, FERMT3, FGD2, FKBP11, FKBP1A, FKBP2, FLNB, FLT3, FMNL1, FN1, FN3KRP, FNBP4, FOS, FOSB, FPGS, FTH1, FTL, FUS, FXR1, FYB1, FYRD1, GABARAP, GABARAPL2, GADD45B, GALNT2, GALNT3, GAPDH, GAPT, GAS6, GBP1, GBP4, GBP5, GCH1, GCHFR, GCNT2, GEN1, GHITM, GIT2, GLG1, GLIPR2, GLT1D1, GLT8D1, GLUL, GMFG, GMPPB, GMPR, GNA13, GNAQ, GNG5, GNG7, GNL3, GOLGA4, GOLGB1, GPAA1, GPBP1, GPNMB, GPR180, GPR183, GPX4, GRAMD1B, GRN, GRSF1, GSN, GSTK1, GSTO1, GTF2I, GTF2IRD2B, GYPC, GYS1, GZMB, H1-2, H2AC6, H2AZ1, H2AZ2, H2BC12, H3-3B, H4C3, HCST, HDDC2, HELB, HERC2, HERC5, HERPUD1, HES4, HESX1, HEXA, HIF1A, HIGD2A, HINT1, HINT2, HIVEP1, HIVEP3, HLA-A, HLA-B, HLA-C, HLA-DMA, HLA-DMB, HLA-DOA, HLA-DPA1, HLA-DPB1, HLA-DQA2, HLA-DQB1, HLA-DRA, HLA-DRB1, HLA-DRB5, HLA-E, HLA-F, HM13, HMGB1, HMGB2, HMGCS1, HMGN1, HMGN3, HMOX1, HNMT, HNRNPA0, HNRNPA1, HNRNPA2B1, HNRNPDL, HNRNPH1, HNRNPR, HOXB2, HSD17B11, HSD17B7, HSH2D, HSP90AA1, HSP90AB1, HSP90B1, HSPA1A, HSPA5, HSPB1, HVCN1, HYCC1, ICE1, ID2, IDH3A, IER2, IER3, IFI16, IFI27, IFI30, IFI35, IFI44, IFI44L, IFI6, IFIH1, IFIT1, IFIT2, IFIT3, IFITM1, IFITM2, IFITM3, IFNLR1, IGF2R, IGFBP4, IGFLR1, IGLL5, IKZF1, IL10RA, IL1RN, IL3RA, IL4I1, IL6ST, INHBA, INPP4A, INSIG1, INTS12, IRAG2, IRAK4, IRF1, IRF2BPL, IRF4, IRF7, IRF8, ISCA1, ISG15, ISG20, ITCH, ITGA4, ITGB2, ITM2B, ITM2C, ITPR1, ITPR2, ITSN2, JAK1, JAK2, JAML, JCHAIN, JPT1, JTB, JUN, JUNB, JUND, KCTD19, KCTD5, KDELR1, KDELR2, KDM6B, KHDRBS1, KIAA0040, KLF3, KLF4, KLF6, KLHDC4, KMT2E, KRT5, KRTCAP2, KTN1, LAMP5, LAMTOR2, LAMTOR4, LAP3, LARP4B, LDHA, LDHB, LDLRAD4, LEMD3, LEPROTL1, LGALS1, LGALS3, LGALS3BP, LGALS9, LGMN, LILRA4, LILRB1, LILRB4, LIMD2, LIME1, LIPA, LMNB1, LNPEP, LRBA, LRP1, LRPAP1, LRRC26, LSM10, LSM2, LST1, LTA4H, LTAP1, LTB, LY6E, LY86, LY9, LY96, LYN, LYZ, LZTFL1, M6PR, MAD2L2, MAF1, MAFB, MAN1A1, MAN2A1, MAN2B1, MANF, MAP1A, MAP2K6, MAP3K8, MAP4K1, MAPRE1, MARCHF1, MARCKS, MARCO, MASTL, MCEMP1, MCL1, MCOLN2, MCRIP1, MED13L, MED25, MEF2C, MFN1, MGAT2, MGST2, MGST3, MIA3, MICOS10, MICOS13, MIF, MILR1, MIMS2, MLF2, MMADHC, MNDA, MOB1A, MORF4L1, MPEG1, MPG, MPPE1, MRC1, MRPL16, MRPL17, MRPL34, MRPL36, MRPL41, MRPL43, MRPS18B, MRPS6, MRTFA, MS4A4A, MS4A7, MSL3, MSR1, MT-ATP6, MT-ATP8, MT-CO1, MT-CO2, MT-CO3, MT-CYB, MT-ND1, MT-ND2, MT-ND3, MT-ND4, MT-ND4L, MT-ND5, MT-ND6, MT2A, MTG1, MTHFD2, MX1, MX2, MYBL2, MYD88, MYDGF, MYL12A, MYL6, MZB1, MZT2B, N4BP2L1, N4BP2L2, NAA25, NACA, NAMPT, NAPA, NAPSA, NBPF10, NBPF14, NBPF19, NCF1, NCF2, NDUFA1, NDUFA11, NDUFA13, NDUFA2, NDUFA3, NDUFB1, NDUFB2, NDUFB4, NDUFB7, NDUFB8, NDUFC2, NDUFS5, NDUFV2, NEDD8, NEK8, NFATC2IP, NFE2L2, NFKB1, NFKB2, NFKBIA, NFKBIZ, NFX1, NGLY1, NIBAN3, NIN, NINJ1, NIPA1, NIPA2, NIPBL, NKG7, NME2, NME4, NME8, NMI, NOP10, NOP53, NOTCH2, NPC1, NPC2, NPM1, NR3C1, NR4A3, NRDC, NREP, NRROS, NSD3, NSRP1, NT5C3A, NT5DC1, NUB1, NUCB2, NUDCD1, NUDT1, NUDT22, NUDT5, NUP210, NUP214, NUP62, NUPR1, OAS1, OAS2, OAS3, OASL, OCIAD2, ODF2L, OFD1, OGFRL1, OGT, OLR1, OPTN, OS9, OSTC, OXR1, P2RY14, P2RY6, P4HA1, P4HB, PACSIN1, PAIP1, PALM2AKAP2, PARK7, PARP10, PARP12, PARP14, PARP8, PARP9, PARVB, PAXX, PBRM1, PCBP1, PCM1, PCMTD1, PCNT, PDAP1, PDE4B, PDE7A, PDHB, PDIA3, PDIA4, PDIA6, PEA15, PECAM1, PET100, PFDN5, PFKL, PGD, PGK1, PHACTR1, PHACTR4, PHEX, PHF11, PHF14, PHF3, PHKB, PHKG2, PHTF1, PHYKPL, PI4K2B, PIK3AP1, PIK3CD, PIK3CG, PIM2, PIM3, PIP5K1A, PKM, PLAC8, PLBD1, PLD3, PLD4, PLEK, PLEKHD1, PLP2, PLSCR1, PLVAP, PMAIP1, PML, PNISR, PNN, PNOC, PNPLA6, PNPT1, PNRC1, PNRC2, POGLUT3, POGZ, POLB, POLD4, POLR2L, POMP, POU2AF1, PPA1, PPARG, PPDPF, PPIB, PPM1J, PPM1K, PPP1R14B, PPP1R15A, PPP6R1, PPT1, PRDX1, PRDX5, PRKAG2, PRKCD, PRMT1, PRMT2IP, PRMT7, PRPF8, PRRC2A, PSAP, PSIP1, PSMA1, PSMA2, PSMA4, PSMA5, PSMA6, PSMA7, PSMB10, PSMB6, PSMB8, PSMB9, PSME1, PSME2, PTCRA, PTGDS, PTPN1, PTPN2, PTPN22, PTPRCAP, PTPRS, PYCARD, QDPR, RAB11FIP1, RAB1B, RAB29, RAB40B, RABGAP1L, RAC1, RAC2, RACK1, RAD23A, RALA, RALY, RAN, RASSF2, RB1, RBBP4, RBBP6, RBBP7, RBCK1, RBIS, RBM17, RBMX, RBP4, RBPJ, REL, RELA, RELB, REPIN1, RERE, RETN, RFTN1, RFX5, RGCC, RGL1, RGS1, RGS10, RGS2, RHEX, RHOA, RHOG, RILPL2, RIPOR2, RMC1, RNASE1, RNASE6, RNASEH2B, RNASEK, RNASET2, RNF126, RNF144B, RNF213, RNF5, RNH1, RPL10, RPL10A, RPL12, RPL13, RPL13A, RPL15, RPL17, RPL18, RPL18A, RPL19, RPL21, RPL22L1, RPL23, RPL23A, RPL26, RPL27, RPL27A, RPL29, RPL3, RPL30, RPL31, RPL32, RPL34, RPL35, RPL35A, RPL36, RPL36A, RPL37, RPL37A, RPL38, RPL39, RPL4, RPL5, RPL6, RPL7, RPL7A, RPL9, RPLP0, RPLP1, RPLP2, RPN1, RPS10, RPS11, RPS12, RPS13, RPS14, RPS15, RPS16, RPS17, RPS18, RPS19, RPS2, RPS20, RPS21, RPS23, RPS25, RPS26, RPS27, RPS27L, RPS28, RPS29, RPS3, RPS3A, RPS4X, RPS5, RPS6, RPS6KA4, RPS7, RPS8, RPS9, RPSA, RRBP1, RSAD2, RSBN1L, RSL24D1, RSRP1, RTN3, RTN4, RUBCN, RUBCNL, RUFY4, RUNX2, RUNX3, S100A10, S100A11, S100A13, S100A4, S100A6, S100A8, S100A9, SAMD9, SAMD9L, SAP18, SAP30BP, SARAF, SAT1, SATB1, SCAMP2, SCAMP4, SCAMP5, SCARB2, SCD, SCLT1, SCP2, SCT, SDCBP, SDF2, SDF2L1, SDR39U1, SEC11A, SEC11C, SEC13, SEC61A1, SEC61B, SEC61G, SEC63, SEL1L3, SELENOF, SELENOH, SELENOK, SELENOS, SELL, SELPLG, SEMA7A, SEPHS1, SEPTIN1, SEPTIN6, SEPTIN9, SERBP1, SERF2, SERP1, SERPINA1, SERPINB1, SERPINB9, SERPINF1, SERPING1, SETX, SF1, SF3B2, SF3B4, SFMBT2, SFT2D2, SGK1, SH3BGRL, SH3BGRL3, SH3KBP1, SHD, SHFL, SHOC2, SIDT1, SINHCAF, SKAP2, SKIC3, SLA2, SLAMF7, SLC11A1, SLC15A4, SLC20A1, SLC25A3, SLC25A5, SLC35F3, SLC35H1, SLC38A2, SLC38A5, SLC44A2, SLC7A5, SLC7A6OS, SLC7A7, SLC8A1, SLC9A7, SLCO2B1, SLFN5, SLIRP, SMAD3, SMARCB1, SMARCE1, SMC3, SMC4, SMC6, SMCHD1, SMDT1, SMG1, SMIM3, SMIM5, SMPD3, SNAPIN, SND1, SNRPB2, SNRPD2, SNX10, SNX18, SNX20, SOCS1, SOCS3, SOD2, SORL1, SOX4, SP100, SP110, SPARC, SPATS2, SPCS1, SPCS3, SPG21, SPI1, SPIB, SPINT2, SPOP, SPP1, SPSB3, SQLE, SQSTM1, SREBF2, SRGN, SRP19, SRP9, SRPRA, SRRM2, SRSF10, SRSF11, SRSF5, SSR1, SSR2, SSR3, SSR4, SSRP1, ST6GAL1, ST6GALNAC4, STAMBPL1, STAP1, STAT1, STAT2, STAT3, STAT4, STK17A, STMN1, STRBP, STX7, STXBP2, SUB1, SUDS3, SUSD1, SYF2, SYNGR2, SYNRG, TAF7, TAGAP, TAOK1, TAP1, TAPBP, TASL, TATDN3, TAX1BP1, TBC1D1, TBC1D13, TBC1D8, TBCA, TCEA1, TCF4, TCL1A, TFEC, TGFB1, TGM1, THBS1, THEMIS2, THOC2, TIA1, TIAL1, TIMP1, TIMP2, TINF2, TKT, TLE5, TLR7, TM9SF2, TMBIM4, TMCO1, TMED10, TMED9, TMEM109, TMEM165, TMEM18, TMEM258, TMEM35B, TMEM50A, TMEM8B, TMIGD2, TMSB10, TMSB4X, TMX1, TNFAIP2, TNFAIP3, TNFAIP8, TNFRSF17, TNFRSF21, TNFSF10, TNFSF13, TNFSF13B, TNKS2, TOMM20, TOMM7, TOP1, TOR1AIP1, TOX4, TP53I13, TPM2, TPM4, TPR, TPT1, TPTEP2-CSNK1E, TRA2B, TRABD, TRADD, TRAF4, TRAFD1, TRAM1, TRANK1, TRAPPC2L, TREM1, TREM2, TRIM14, TRIM22, TRIM25, TRIM5, TRIM56, TRPM4, TSC22D3, TSC22D4, TSPAN13, TSPAN3, TSPO, TSPYL2, TTC14, TTC17, TTC24, TTC7A, TUBA1A, TUBA1B, TUBB, TUBG1, TUT4, TXN, TXNIP, TXNL1, TYMP, TYROBP, U2AF1L4, UBA52, UBA7, UBB, UBC, UBE2J1, UBE2L6, UBL5, UBR2, UBXN2A, UBXN4, UCP2, UGCG, UHMK1, UNC93B1, UQCR10, UQCR11, UQCRB, UQCRH, USP15, USP18, USP25, USP28, UTRN, UVRAG, VAMP5, VAMP8, VAPA, VCP, VDAC3, VEGFB, VIM, VMO1, VMP1, VPS13C, VPS36, VPS51, VSIG4, WARS1, WASF2, WASHC1, WBP1, WDFY2, WDFY4, WDR6, XAF1, XBP1, XPNPEP1, XRN1, YBX1, YPEL5, YTHDC1, YWHAB, YWHAH, ZBTB20, ZC3HAV1, ZDHHC17, ZDHHC4, ZFAT, ZFP36, ZFP36L1, ZFP36L2, ZFYVE26, ZMIZ2, ZMYM2, ZMYM5, ZNF267, ZNF672, ZNF706, ZNF800, ZNFX1, ZNG1B, ZRANB2

Column: media-5.xlsx-bal_Treg-Unnamed_0
Genes (964): ABRACL, ACP5, ACTB, ACTG1, ADAM19, ADAR, ADD3, ADGRE5, AHNAK, AIF1, AIP, AKAP9, AKNA, ALDH2, ALDOA, ANTXR2, ANXA1, ANXA6, APBB1IP, APH1A, APLP2, APOBEC3G, APOBEC3H, APOC1, APOE, APOL6, AQP3, ARAP2, ARF1, ARF5, ARHGAP15, ARHGAP45, ARHGAP9, ARHGDIB, ARHGEF1, ARHGEF3, ARID4B, ARID5A, ARID5B, ARL6IP5, ARL6IP6, ARLN, ARPC4, ARPC5L, ASAH1, ASF1A, ATP2A3, ATP5F1B, ATP5F1C, ATP5F1D, ATP5MC3, ATP5MG, ATP5MJ, ATP5PO, ATP6V0C, ATP6V1H, ATRX, BACC1, BAG1, BAK1, BATF, BAX, BAZ1A, BCL2L11, BDP1, BIN1, BIN2, BLOC1S1, BRD2, BRI3, BRK1, BST2, BTF3, BTG2, BTG3, BTN3A1, BTN3A2, C12orf75, C1GALT1, C1QA, C1QB, C1QC, C1orf162, C1orf56, C21orf91, CACYBP, CALCOCO2, CALM2, CALM3, CALR, CAMK4, CAPG, CAPN2, CAPZB, CARD16, CARHSP1, CASP1, CASP3, CAST, CBLB, CCDC85B, CCL2, CCL3, CCL3L1, CCL4, CCL4L2, CCL5, CCL8, CCND3, CCNI, CCR1, CCR2, CCR5, CCR6, CCR7, CD164, CD2, CD247, CD27, CD28, CD37, CD38, CD3D, CD3E, CD3G, CD4, CD40LG, CD48, CD5, CD52, CD53, CD58, CD6, CD63, CD68, CD69, CD7, CD74, CD81, CD82, CD8A, CD9, CD96, CD99, CDC37, CDC42, CDC42EP3, CDK17, CDK2AP2, CDKN1B, CEBPB, CEP350, CES1, CFD, CFLAR, CHCHD2, CHMP5, CHST12, CIAO2B, CIB1, CISH, CITED2, CLEC2B, CLEC2D, CLIC1, CLIC3, CMPK2, CMTM6, CNBP, CNN2, CNP, CORO1A, CORO1B, COTL1, COX5A, COX6A1, COXFA4L3, CREM, CRIP1, CSDE1, CSF1, CSK, CST3, CST7, CSTA, CSTB, CTLA4, CTNNB1, CTSB, CTSD, CTSL, CTSS, CTSZ, CXCL10, CXCL13, CXCL16, CXCR3, CXCR4, CXCR6, CYBA, CYBC1, CYLD, CYP27A1, CYTH1, CYTIP, DAD1, DAPP1, DAZAP2, DCK, DCXR, DDIT4, DDOST, DDX17, DDX60, DDX60L, DEF6, DEGS1, DENND2D, DGCR6L, DHX58, DIAPH1, DNAJA1, DNAJB1, DNPH1, DOCK10, DOCK8, DRAP1, DTX3L, DUSP1, DUSP2, DUSP4, DYNLT1, ECE1, EHD4, EID1, EIF1AY, EIF2AK2, EIF3G, EIF5A, ELF1, ELOB, ELOVL5, EMB, EMD, EML4, ENDOD1, ENO1, EPB41, EPC1, EPSTI1, ERAP2, ERH, ETV7, EVI2B, EVL, EWSR1, EZR, FABP4, FABP5, FAM177A1, FAS, FASLG, FBP1, FBXO6, FBXO7, FCER1G, FCGRT, FCMR, FGD3, FKBP11, FKBP1A, FKBP5, FKBP8, FLI1, FLOT1, FLT3LG, FN1, FOS, FOXP3, FRMD4B, FTH1, FTL, FURIN, FXYD5, FYB1, FYN, FYRD1, G3BP2, GADD45B, GALM, GAPDH, GATA3, GBP1, GBP2, GBP4, GBP5, GCH1, GCHFR, GIMAP1, GIMAP2, GIMAP4, GIMAP5, GIMAP6, GIMAP7, GK, GLUD1, GLUL, GMFG, GNB2, GNG2, GNG5, GNLY, GOLGB1, GORASP2, GPBP1, GPI, GPNMB, GPR171, GPR25, GPRIN3, GPSM3, GPX4, GRN, GSDMD, GSTK1, GSTO1, GSTP1, GTF3C6, GUK1, GYG1, GZMA, GZMB, GZMK, GZMM, H1-4, H2AZ2, H3-3B, H4C3, HAVCR2, HCLS1, HELB, HELZ2, HERC5, HERC6, HERPUD1, HERPUD2, HIF1A, HIGD2A, HINT1, HLA-A, HLA-B, HLA-C, HLA-DMA, HLA-DMB, HLA-DPA1, HLA-DPB1, HLA-DQA1, HLA-DQB1, HLA-DRA, HLA-DRB1, HLA-DRB5, HLA-E, HLA-F, HM13, HMGB2, HMGN1, HMGN4, HMOX2, HNRNPA0, HNRNPA1, HNRNPA2B1, HNRNPA3, HNRNPDL, HNRNPF, HNRNPH1, HNRNPK, HNRNPLL, HNRNPUL1, HSH2D, HSPA1A, HSPA8, HSPD1, ICAM2, ICAM3, ICOS, ID2, IDH2, IER2, IFI16, IFI27, IFI35, IFI44, IFI44L, IFI6, IFIH1, IFIT1, IFIT2, IFIT3, IFIT5, IFITM1, IFITM2, IFITM3, IFNG, IGSF6, IKZF3, IL10RA, IL16, IL2RA, IL2RB, IL32, IL6ST, IL7R, INHBA, INPP4B, IRF1, IRF2, IRF4, IRF7, ISG15, ISG20, ITGA4, ITGB1, ITGB7, ITK, ITM2A, JAK1, JAML, JUN, JUNB, JUND, KCNA3, KDM6A, KIAA0040, KLF2, KLF6, KLRB1, KLRC1, KMT2E, KPNB1, KRAS, KRTCAP2, LAG3, LAMP3, LAP3, LAPTM5, LAT, LBH, LCK, LCP1, LCP2, LDHA, LDHB, LEPROTL1, LGALS1, LGALS3, LGALS8, LGALS9, LIMD2, LIME1, LIMS1, LIPA, LMNB1, LNPEP, LPIN2, LRP10, LSM14A, LSP1, LST1, LTA, LTA4H, LY6E, LYSMD2, LYST, LYZ, MAP1LC3B, MARCO, MAT2B, MAX, MCEMP1, MCL1, MCUB, MDH2, MDM4, MGST3, MIA3, MIER1, MIF, MIS18BP1, MKRN1, MMADHC, MNDA, MORC3, MRC1, MRFAP1, MRPL10, MS4A7, MSL3, MSN, MSR1, MT-ATP6, MT-ATP8, MT-CO1, MT-CO2, MT-CO3, MT-CYB, MT-ND1, MT-ND2, MT-ND3, MT-ND4, MT-ND4L, MT-ND5, MT-ND6, MT1E, MT1X, MT2A, MTG1, MTHFD2, MVP, MX1, MX2, MYCBP2, MYD88, MYH9, MYL12A, MYL12B, MYL6, MZT2A, N4BP1, N4BP2L2, NAP1L4, NAPA, NARF, NCOR1, NCOR2, NDFIP1, NDUFA11, NDUFA12, NDUFA13, NDUFB1, NDUFB11, NDUFB8, NDUFV2, NFATC2, NFKBIA, NFKBIZ, NGRN, NHERF1, NICOL1, NIN, NIPBL, NKG7, NME2, NMI, NMRK1, NOL7, NOP58, NOSIP, NPC2, NPDC1, NPM1, NR3C1, NSD3, NT5C3A, NUB1, NUPR1, OAS1, OAS2, OAS3, OASL, OCIAD2, ODF2L, OGFR, OLR1, OPTN, OSBPL8, OSTF1, OTUB1, OVCA2, OXNAD1, P4HB, PAFAH1B1, PALM2AKAP2, PARP10, PARP12, PARP14, PARP8, PARP9, PAXX, PBXIP1, PCBP1, PCGF5, PCM1, PDCD1, PDE4B, PDIA3, PDIA6, PFDN5, PFN1, PGAM1, PGK1, PHB2, PHF11, PI4K2B, PIM1, PIM2, PLAAT4, PLCG1, PLEKHF1, PLP2, PLSCR1, PML, PNP, PNPT1, PNRC1, PNRC2, POLR2E, POLR2L, POLR3GL, POMP, PPDPF, PPIA, PPIB, PPM1K, PPP1CA, PPP1CB, PPP1CC, PPP1R11, PPP1R12A, PPP1R15A, PPP1R18, PPP1R2, PPP2R1A, PPP2R2A, PPP3CC, PPP4C, PPP4R3B, PRDX1, PRELID1, PRF1, PRKCH, PRKD2, PRKX, PRR13, PSAP, PSMA2, PSMA5, PSMA6, PSMB10, PSMB2, PSMB3, PSMB8, PSMB9, PSME1, PSME2, PSMF1, PSTPIP1, PTGER2, PTGER4, PTK2B, PTPN6, PTPRC, PTPRCAP, PYHIN1, PYURF, R3HDM4, RAB11A, RAB11B, RAB1B, RAB29, RAB8A, RABGAP1L, RAC1, RAC2, RACK1, RALA, RALY, RAN, RASAL3, RBBP6, RBCK1, RBL2, RBM8A, RBP4, RCSD1, RESF1, RETN, REXO2, RGS1, RGS10, RHOA, RHOF, RHOG, RHOH, RIGI, RIPOR2, RNF149, RNF167, RNF213, ROCK1, ROMO1, RPL13, RPL13A, RPL15, RPL17, RPL21, RPL22, RPL23, RPL23A, RPL26, RPL27, RPL27A, RPL28, RPL3, RPL30, RPL31, RPL34, RPL35, RPL36A, RPL36AL, RPL37, RPL37A, RPL38, RPL39, RPL4, RPL5, RPL7, RPL7A, RPL9, RPLP0, RPLP2, RPN1, RPS10, RPS11, RPS14, RPS16, RPS17, RPS18, RPS19, RPS2, RPS20, RPS21, RPS26, RPS27, RPS27A, RPS27L, RPS29, RPS4Y1, RPS5, RPS6, RSAD2, RSF1, RSRP1, RTP4, RTRAF, S100A10, S100A11, S100A6, S100A8, S100A9, SAMD3, SAMD9, SAMD9L, SAMHD1, SAMSN1, SARAF, SASH3, SAT1, SCAMP2, SCD, SCML4, SDCBP, SDF4, SEC61B, SELL, SELPLG, SEM1, SEMA4D, SEPTIN1, SEPTIN6, SEPTIN9, SERF2, SERP1, SERPINA1, SERPING1, SETX, SF3A2, SF3B1, SF3B2, SF3B4, SGK1, SH2D2A, SH3KBP1, SHFL, SHISA5, SIGIRR, SIT1, SKAP1, SLA2, SLAMF1, SLAMF6, SLC25A3, SLC25A5, SLC2A3, SLC3A2, SLC7A5, SLFN12L, SLFN5, SMARCA5, SMCHD1, SMG1, SNRPD2, SNX20, SNX6, SNX9, SOCS1, SOCS3, SOD1, SOD2, SP100, SP110, SP140, SPATS2L, SPI1, SPOCK2, SPP1, SPSB3, SPTAN1, SQSTM1, SRGN, SRP14, SRSF7, SSR2, STARD3, STAT1, STAT2, STAT3, STAT4, STAU1, STING1, STK17A, STMN1, STOM, STXBP2, SUB1, SUMO2, SUN2, SUPT3H, SUSD3, SYNE1, SYNE2, SYNRG, SYTL2, TAF15, TAGAP, TAGLN2, TANK, TAOK1, TAP1, TAPBP, TBC1D1, TBC1D10C, TBCB, TBX21, TC2N, TCEA1, TECR, TENT5C, TERF2IP, TESPA1, TEX264, TGFBR2, TGM1, THEMIS, THRAP3, TIGIT, TINF2, TLE5, TM9SF2, TMA7, TMBIM4, TMC8, TMEM109, TMEM123, TMEM140, TMEM35B, TMEM50A, TMSB10, TMX1, TNF, TNFAIP3, TNFAIP8, TNFRSF14, TNFRSF4, TNFSF10, TNFSF14, TOMM5, TPI1, TPM4, TPT1, TRABD, TRADD, TRAF3IP3, TRAFD1, TRANK1, TRAT1, TREM1, TRIM14, TRIM21, TRIM22, TRIM38, TRIM69, TSC22D3, TSPO, TUBB, TXN, TXNIP, TYMP, TYROBP, UBA52, UBAC2, UBASH3A, UBB, UBC, UBE2D2, UBE2D3, UBE2L6, UBE2N, UBXN1, UCP2, UPP1, USP15, USP18, UTRN, VAMP5, VCP, VIM, VMO1, VMP1, VPS37B, VSIG4, WARS1, WAS, WASHC1, WDR1, WIPF1, XAF1, XBP1, XRCC6, XRN1, YARS1, YBX1, YWHAB, YWHAQ, YWHAZ, ZAP70, ZBP1, ZC3HAV1, ZFP36, ZFP36L1, ZFP36L2, ZNF267, ZNFX1, ZRANB2, ZYX

Column: media-5.xlsx-bal_Myeloid_Dendritic-Unnamed_0
Genes (950): A2M, ABHD12, ABI3, ACOT9, ACP5, ACSL1, ACTB, ACTG1, ACTR2, ACTR3, ADAM8, ADAR, ADGRE5, AHNAK, AKIRIN2, ALCAM, ALDH2, ALDOA, ALOX5, ALOX5AP, ANKRD22, ANXA1, ANXA4, ANXA5, ANXA6, ANXA7, APH1A, APLP2, APOBEC3A, APOBEC3G, APOC1, APOE, APOL6, APPL1, ARAP2, AREG, ARF1, ARF5, ARF6, ARFGAP3, ARHGDIB, ARID5A, ARID5B, ARL4C, ARL6IP1, ARL8B, ARLN, ARPC4, ASAH1, ATF3, ATF5, ATG3, ATOX1, ATP1B1, ATP1B3, ATP5F1B, ATP5F1E, ATP5ME, ATP5MJ, ATP5PO, ATP6V0A2, ATP6V0B, ATP6V0C, ATP6V1F, ATP6V1G1, AXL, B3GNT2, B4GALT5, BACC1, BAG1, BASP1, BAZ1A, BCL2A1, BCL2L13, BCL2L14, BCL3, BHLHE40, BHLHE41, BID, BIRC3, BLOC1S1, BLVRA, BRI3, BST2, BTG1, BTLA, BZW1, C1QA, C1QB, C1QBP, C1QC, C1orf162, C1orf56, C3, CALCRL, CALHM6, CALM1, CALM2, CALR, CAPG, CAPZB, CARD16, CASP1, CASP7, CBR1, CCDC88A, CCL17, CCL19, CCL2, CCL22, CCL3, CCL3L1, CCL4, CCL4L2, CCL7, CCL8, CCNI, CCNL1, CCR1, CCR7, CD1A, CD1C, CD1D, CD1E, CD200, CD207, CD274, CD2AP, CD38, CD40, CD44, CD48, CD52, CD55, CD63, CD68, CD69, CD72, CD74, CD80, CD81, CD83, CD86, CD9, CD99, CDC42, CDKN1A, CEBPB, CEBPD, CEP350, CERS6, CFD, CFLAR, CHMP4A, CHMP4B, CHST7, CIITA, CIMAP1B, CIRBP, CIRSR, CKB, CKLF, CLDN1, CLEC10A, CLEC2B, CLEC2D, CLEC4F, CLEC5A, CLEC7A, CLIC1, CLIC2, CMPK2, CMTM6, CNBP, CNDP2, CNN2, COMMD6, COPS9, CORO1A, COTL1, COX5A, COX7A2, COX7C, COXFA4L3, CPVL, CREG1, CREM, CRIP1, CSRNP1, CST3, CST7, CSTA, CSTB, CTNNA1, CTSB, CTSD, CTSL, CTSS, CTSZ, CUL1, CXCL10, CXCL11, CXCL16, CXCL2, CXCL8, CXCL9, CXCR4, CYRIA, CYSTM1, CYTH1, CYTIP, DAPP1, DBI, DBNDD2, DBNL, DDOST, DDX17, DDX60, DDX60L, DEFB1, DENND1B, DHX58, DNAJA1, DNAJB1, DNAJC15, DNASE1L3, DPYSL2, DRAM1, DSE, DTX3L, DUSP1, DUSP4, DUSP5, DYNLL1, DYNLT1, EBI3, EEF1A1, EEF2, EHD4, EIF2AK2, EIF2S2, EIF3E, EIF4A1, EIF5A, ELF1, ELOB, ELOC, EMD, EMP1, EMP3, ENPP2, EPSTI1, EREG, ESRRA, ETS2, ETV3, ETV6, EVI2B, EWSR1, EZR, FABP4, FABP5, FAM177A1, FAS, FBP1, FBXO6, FBXO7, FCER1A, FCER1G, FCGR1A, FCGR2A, FCGR2B, FCGRT, FCHSD2, FGD2, FGL2, FILIP1L, FLOT1, FNBP1, FNIP2, FOS, FOSB, FOXN2, FPR3, FSCN1, FTH1, FTL, FYB1, FYTTD1, G0S2, GABARAP, GABARAPL2, GADD45B, GAPDH, GBP1, GBP2, GBP4, GBP5, GCH1, GCHFR, GCSAM, GIMAP4, GK, GLIPR1, GLIPR2, GLUL, GM2A, GMFG, GMPR, GNA13, GNAI2, GNAS, GNB2, GNB4, GNG5, GPBP1, GPNMB, GPR137B, GPR157, GPR183, GPRIN3, GPX4, GRB2, GRINA, GRN, GRSF1, GSN, GSTO1, GSTP1, GTF2B, H2AC19, H2AC6, H3-3A, H3-3B, HAPLN3, HAVCR2, HCK, HCLS1, HCST, HELZ2, HERC5, HES4, HESX1, HIF1A, HIGD2A, HLA-A, HLA-B, HLA-C, HLA-DMA, HLA-DMB, HLA-DPA1, HLA-DPB1, HLA-DQA1, HLA-DQA2, HLA-DQB1, HLA-DQB2, HLA-DRA, HLA-DRB1, HLA-DRB5, HLA-E, HLA-F, HMGA1, HMGN1, HMGN2, HMGN3, HMOX1, HNMT, HNRNPA1, HNRNPA2B1, HNRNPA3, HNRNPDL, HNRNPH1, HPS5, HSH2D, HSP90AA1, HSP90B1, HSPA1A, HSPA1B, HSPA5, HSPA8, HSPB1, HSPD1, HSPE1, ICAM1, IDO1, IER2, IER3, IFI16, IFI27, IFI30, IFI35, IFI44, IFI44L, IFI6, IFIH1, IFIT1, IFIT2, IFIT3, IFIT5, IFITM1, IFITM2, IFITM3, IFNGR1, IFNGR2, IGFBP4, IGFLR1, IL15RA, IL18, IL1B, IL1R1, IL1R2, IL1RN, IL27, IL32, IL4I1, IL7R, INSIG1, IRF1, IRF2, IRF7, IRF8, ISCU, ISG15, ISG20, ITGA4, JAK1, JAML, JUN, JUNB, JUND, KCNK6, KDM2B, KIAA0040, KIF2A, KLF2, KLF4, KLF6, KRAS, KYNU, LACTB, LAD1, LAG3, LAMP3, LAP3, LCP1, LCP2, LDHA, LGALS1, LGALS2, LGALS3, LGALS9, LGMN, LILRA5, LILRB1, LILRB2, LILRB4, LIMD2, LIPA, LITAF, LMNB1, LRRFIP2, LSP1, LST1, LTA4H, LTAP1, LTB, LTC4S, LY6E, LY75, LYN, LYSMD2, LYZ, MAFB, MAFF, MALT1, MAN2B1, MAP1LC3B, MAP3K14, MAP3K8, MARCHF1, MARCKS, MARCKSL1, MARCO, MBNL1, MCEMP1, MCL1, MCOLN2, MCUB, MDM4, MEF2C, MGAT1, MGLL, MGST3, MICAL1, MICOS10, MIF, MNDA, MOB1A, MRC1, MREG, MRPL32, MRPS6, MS4A4A, MS4A6A, MT-ATP6, MT-ATP8, MT-CO1, MT-CO2, MT-CO3, MT-CYB, MT-ND1, MT-ND2, MT-ND3, MT-ND4, MT-ND4L, MT-ND5, MT-ND6, MT2A, MTDH, MTHFD2, MVP, MX1, MX2, MXD1, MYD88, MYL12A, MYL6, MYO1G, MYOF, MZT2B, N4BP2L2, NAA25, NABP1, NADK, NAGK, NAMPT, NAP1L1, NAPA, NAPSA, NBPF14, NCF1, NDRG2, NDUFA1, NDUFA11, NDUFA12, NDUFA13, NDUFB1, NDUFB8, NDUFC2, NDUFV2, NECTIN2, NEDD8, NET1, NEURL3, NEXN, NFE2L2, NFKB1, NFKB2, NFKBIA, NFKBIZ, NINJ1, NKG7, NME2, NMI, NOP10, NOP53, NOPCHAP1, NR4A1, NR4A2, NR4A3, NRIP1, NRP2, NT5C3A, NUB1, NUPR1, OAS1, OAS2, OAS3, OASL, OGFRL1, OPTN, OTUB1, OTUD1, P2RY13, P2RY6, PABPC1, PAK1, PARP12, PARP14, PARP9, PCBP1, PCBP2, PCGF5, PDE4B, PDE4DIP, PDGFRL, PDIA3, PEA15, PELI1, PET100, PFDN5, PFKFB3, PFN1, PGAM1, PGD, PHACTR2, PHF11, PHLDA2, PIM1, PIM3, PKIB, PKM, PLA2G7, PLAAT4, PLAC8, PLAUR, PLD4, PLEK, PLSCR1, PMAIP1, PML, PNPT1, PNRC1, PNRC2, POGLUT1, POLR2E, POLR2L, POMP, PPA1, PPIA, PPIB, PPM1K, PPP1CB, PPP1R14A, PPP1R15A, PPP1R18, PPP4C, PRDX1, PRKCD, PRPF38B, PRR13, PSMA1, PSMA2, PSMA3, PSMA4, PSMA5, PSMA6, PSMA7, PSMB10, PSMB8, PSMB9, PSMD4, PSME1, PSME2, PTGER4, PTMA, PTPN1, PTPN2, PTPN6, PTPRE, RAB10, RAB1A, RAB20, RAB29, RAB8A, RAB8B, RAB9A, RABGAP1L, RAC2, RALA, RALY, RAMP1, RAN, RAP1B, RAP2B, RASSF4, RBBP6, RBCK1, RBPJ, REL, RELA, RELB, REPIN1, RETN, RFTN1, RGCC, RGL1, RGS1, RGS10, RGS2, RHOA, RHOB, RHOG, RIGI, RILPL2, RIPK2, RNASE6, RNASEK, RNF114, RNF130, RNF145, RNF213, RNH1, RPL10, RPL10A, RPL13, RPL13A, RPL15, RPL17, RPL18A, RPL21, RPL22, RPL22L1, RPL23, RPL23A, RPL24, RPL26, RPL27, RPL27A, RPL28, RPL29, RPL3, RPL30, RPL31, RPL32, RPL34, RPL35, RPL35A, RPL36, RPL36A, RPL37, RPL37A, RPL38, RPL39, RPL4, RPL41, RPL5, RPL6, RPL7, RPL9, RPLP0, RPLP2, RPS10, RPS11, RPS14, RPS15, RPS15A, RPS16, RPS17, RPS18, RPS19, RPS2, RPS20, RPS23, RPS25, RPS26, RPS27, RPS27A, RPS29, RPS4X, RPS5, RPS6, RPS6KA3, RPS8, RPS9, RPSA, RSAD2, RSL24D1, RTCB, RTP4, RUBCN, RUFY3, RUNX1, RUNX3, S100A10, S100A11, S100A4, S100A6, S100A8, S100A9, S100B, SAMD9, SAMD9L, SAMSN1, SAP18, SAT1, SAT2, SCIMP, SDCBP, SDS, SDSL, SEC11A, SEC61B, SEC62, SELENOK, SELL, SEPTIN6, SERF2, SERPINB1, SERPINB9, SET, SGK1, SH3BGRL3, SHFL, SINHCAF, SLAMF7, SLC25A5, SLC2A3, SLC31A2, SLC39A10, SLC3A2, SLC7A11, SLCO5A1, SLFN5, SMCHD1, SMIM3, SNX2, SNX20, SNX6, SNX9, SOCS1, SOCS3, SOD2, SP100, SP110, SP140, SPHK1, SPI1, SPINT2, SPP1, SQSTM1, SRGAP2, SRGN, SRI, SSB, ST8SIA4, STAT1, STAT2, STAT3, STK4, STX11, SUB1, SUCNR1, SWAP70, SYNGR2, TAGLN2, TALDO1, TANK, TAOK1, TAP1, TAPBP, TASL, TBC1D4, TBC1D8, TBCA, TBCB, TCIRG1, TENT5A, TFEC, TGM1, TIMP1, TMBIM4, TMBIM6, TMEM14C, TMEM176A, TMEM176B, TMEM50A, TMSB10, TMSB4X, TNFAIP2, TNFAIP3, TNFAIP8, TNFRSF1A, TNFSF10, TNFSF13, TNFSF13B, TNFSF18, TNIP1, TOMM34, TOMM7, TOR3A, TPI1, TPM3, TPM4, TRADD, TRAF1, TRAFD1, TRIM21, TRIM22, TSC22D3, TSPAN13, TSPO, TTYH2, TUBA1A, TUBA1B, TUBA1C, TUBB, TVP23A, TWF2, TXN, TXNIP, TYMP, TYROBP, UBA52, UBB, UBC, UBD, UBE2A, UBE2B, UBE2D3, UBE2E2, UBE2L6, UCP2, UGCG, UPP1, UQCR11, UQCRB, UQCRFS1, UQCRQ, USP18, UVRAG, VAC14, VAMP2, VAMP5, VAMP8, VDAC2, VIM, VMO1, VOPP1, VRK2, VSIG4, WARS1, WDFY1, WDFY4, XAF1, XRN1, YPEL5, YWHAH, YWHAQ, YWHAZ, ZFAND5, ZFP36, ZFP36L1, ZFP36L2, ZNF267, ZNF296, ZNF706, ZNFX1, ZNG1B, ZYX

Column: media-6.xlsx-pbmc_M1_MoMa-Unnamed_0
Caption: cell type for BAL samples, and 260 DEGs per cell type for PBMC samples.(Table S5,**S6**)
Genes (236): ACSL1, ADAR, AHNAK, AIF1, ANPEP, AP1S2, APLP2, AQP9, B2M, BTG1, BTG2, CALM2, CCNI, CCNL1, CCR1, CCR2, CD14, CD163, CD36, CD4, CD44, CD63, CD74, CDC42EP3, CDKN1C, CES1, CFD, CIRBP, CKAP4, CLU, COTL1, CR1, CSF1R, CST3, CTSA, CTSB, CTSD, CTSS, CXCL8, CYP1B1, DCAF12, DDX17, DDX5, DUSP1, DYSF, EEF1A1, EEF2, EGR1, EIF1, EIF3C, EIF3L, EIF4B, ENO1, EPB41, EPSTI1, F13A1, F5, FCGR1A, FCGR3A, FCGR3B, FGL2, FOS, FOSB, FPR1, GADD45B, GAPDH, GBP1, GLUL, GNAS, GNLY, GRN, GSTP1, H3-3B, HBA2, HBB, HLA-C, HLA-DMA, HLA-DMB, HLA-DPA1, HLA-DPB1, HLA-DQB1, HLA-DRA, HLA-DRB1, HLA-DRB5, HLA-E, HLA-F, HNRNPDL, HP, IER2, IER5, IFI16, IFI27, IFI44, IFI44L, IFI6, IFIT1, IFIT3, IFITM3, IRF1, ISG15, ITGAL, ITGAM, ITGB2, JAK1, JCHAIN, JUNB, KLF10, KLF4, LAP3, LGALS1, LMNB1, LST1, LYN, LYZ, MARCKS, MCEMP1, MCL1, MNDA, MS4A7, MT-ATP6, MT-ATP8, MT-CO1, MT-CO2, MT-CO3, MT-CYB, MT-ND1, MT-ND2, MT-ND3, MT-ND4, MT-ND5, MT-ND6, MTSS1, MX1, MX2, NACA, NAIP, NAMPT, NAP1L1, NFE2, NFKBIA, NFKBIZ, NIBAN1, NOP53, OAS2, OAS3, OTOF, PABPC1, PABPC4, PARP9, PCBP2, PGD, PIM1, PIM3, PKM, PLAC8, PLBD1, PNRC1, POU2F2, PSAP, PTP4A2, RACK1, RASSF5, RBM3, RETN, RGS2, RHOC, RNASE2, RPL10, RPL10A, RPL13, RPL13A, RPL15, RPL18, RPL3, RPL34, RPL4, RPL5, RPL6, RPL7, RPL7A, RPL8, RPL9, RPLP0, RPS11, RPS14, RPS19, RPS2, RPS23, RPS3, RPS3A, RPS4X, RPS5, RPS6, RSAD2, RSRP1, S100A12, S100A8, S100A9, SARAF, SAT1, SELL, SEPTIN9, SERPINB1, SIGLEC1, SIGLEC10, SLC25A37, SLC25A6, SLC2A3, SOCS3, SOD2, SPN, SRRM2, SRSF5, STAT1, TCF7L2, TENT5C, TGFBI, TMSB10, TMSB4X, TNFAIP2, TNFAIP3, TNFRSF1B, TPT1, TSC22D3, TXNIP, TYMP, UBC, UTRN, VCAN, WARS1, XAF1, ZFAND5, ZFP36, ZFP36L1, ZFP36L2, ZNF217
